Gene lists read by software from the paper's tables and supplementary files (Rummagene). Names were converted to human gene symbols, whatever the organism studied; row order is not kept.

Genes (2360): ERCC5, COQ4, ASL, LNPK, AP3B1, DSE, CD3E, SEC23A, AP4E1, CCDC32, TRMT1, MPDU1, DNM1L, ABHD12, ENTPD1, MKS1, BCKDHA, EPS8L2, PIGS, ANGPTL3, IFT81, GTPBP2, LIPT2, TRAPPC11, ACY1, POLH, SNIP1, RD3, LRRC56, CD3D, DCHS1, TENT5A, DSP, SUCLG1, KIRREL1, HMGCL, GP1BB, CNGB3, DLL3, HADHA, SACS, PEX3, WHRN, NEK8, TMEM107, SRD5A3, PROP1, HGD, CFAP410, COL4A3, ASAH1, DNAAF19, SLC7A6OS, COG6, NEU1, AGXT, GPX1, TACR3, ASCC1, NDE1, AP1B1, CEP135, HPSE2, GDF5, C2orf69, MMP2, KCNJ13, CYC1, NFU1, GCDH, SCO1, PLA2G7, COX15, SLC25A42, SLC11A2, CLDN19, FCGR3A, AEBP1, GCH1, RNASET2, CD59, POC1A, PTH1R, RFT1, RDX, IGF1R, PRMT7, CCDC174, CRPPA, MCIDAS, COQ2, AP4S1, GATA5, KRT10, TMEM222, DOCK8, ARPC1B, PHOX2A, RXYLT1, VPS45, KDM5B, FGB, SUN5, DDC, F7, PYCR2, DNAJB13, AGPS, SVBP, COASY, RBP4, OXCT1, BLOC1S5, CYP2C19, LRSAM1, NEB, FARS2, SUCLA2, CCDC47, RSPO2, UGT1A1, TFRC, STN1, SLC4A1, IL17RC, ALG2, DOCK7, TMEM260, HAMP, NDUFAF2, MCOLN1, SLC5A2, HBB, SYNJ1, POPDC3, DNAH17, ACAT1, SLC25A46, TONSL, YIF1B, RRM2B, INVS, PGAM2, ROR2, DNM2, IRF8, SCNN1B, COG4, KIF1C, CD55, PLA2G6, B3GAT3, NEK1, TP73, PRKRA, PCSK1, SAR1B, ATCAY, KIF7, TREX1, GJB6, TYR, KCNV2, JUP, MTRFR, SYCP2, NSMCE2, SLURP1, MYO18B, CLCN1, VPS37A, TNFRSF11B, PKDCC, HPD, SZT2, MTR, PADI3, DNAAF4, PCCA, CLDN1, NBAS, PRPH2, SDCCAG8, ENPP1, BMPER, DRC4, CYB5R3, SKIC3, CC2D2A, H6PD, LTC4S, CC2D1A, NDUFAF5, C1QBP, COL3A1, TTI2, TBX19, POMT1, NKX3-2, PLPBP, DONSON, CARD11, RSPO1, GAA, IL12RB1, CISD2, ALDH7A1, RDH12, TCAP, MRPS34, RAD51C, LBR, FAM149B1, MCM10, TWIST2, HMGCS2, RDH5, VPS51, ARV1, KRT85, RSPH3, UNC45B, STAT1, HTT, LZTFL1, VPS13C, PEX12, C19orf12, SYNE1, ADPRS, SLC2A2, TNXB, GPR68, GBA2, ATP13A2, VPS41, TMC1, ALDH4A1, CTNS, NHP2, MITF, RAD50, B3GLCT, GP6, DNMT3B, AGK, VMA22, WASHC5, DLD, XPC, FLI1, CIT, IL12B, AP3B2, SERPINE1, CCDC40, LRPAP1, HADH, METTL23, TYK2, NME8, UQCRC2, GSX2, GAMT, MATN3, ELP1, PUS7, STIM1, C8A, GCGR, GPIHBP1, RAB33B, PDE6G, TTC8, ACOX2, DPM1, SLC39A4, KDSR, IMPG1, CA8, FMN2, SLC12A5, BHLHA9, NDUFA11, TRIOBP, GFM2, AICDA, NHLRC2, SLC38A8, RARS1, MPZ, POMK, EIF2B5, ZNHIT3, KIFBP, AMH, PEX2, GCM2, FERMT1, FGF23, RFX6, NUBPL, EXOC2, TDP2, GRN, PTRH2, DLAT, COQ8A, CPE, CASQ2, CTH, CNPY3, WDR81, RNASEH2C, GGCX, CLP1, POLR3A, PPP1R15B, PYCR1, PRKDC, TRAIP, FADD, PTPRQ, XYLT2, MSTN, FIG4, KYNU, MCM9, SLC17A5, FTL, SELENON, TBXT, HOXA1, FLG, ACP5, ISCU, SLCO2A1, GTF2E2, SLC52A3, DYNC2LI1, OXR1, B9D2, EML1, TAP2, MARS1, MLC1, SLC34A1, RORC, ARSA, NPHP3, GLDN, PITRM1, FGA, MYF5, GEMIN5, COL6A1, RPE65, FGFR3, EXOC6B, SERPING1, SLC5A6, IFT140, TMEM138, PTS, HARS1, FAH, NDST1, SCAPER, BPGM, GAN, SERPINB7, MFSD2A, PANK2, CD36, MMUT, NDUFAF3, MDH2, FLAD1, TBCD, TH, ST14, ORC1, RFC1, APC2, HPS3, LYSET, TAF13, NDUFAF8, TOR1A, DRAM2, DENND5A, EMP2, DHX37, WDR1, GLRX5, COX6A2, PLCZ1, LRP4, DOLK, DDX11, FYCO1, MYO1E, MC4R, GCLC, AP1S1, GALNT2, TACSTD2, TPK1, KRT5, BBS7, UBA5, ELAC2, MYSM1, TECRL, EXPH5, BTG4, FOLR1, CFAP69, ST3GAL5, FANCG, XDH, DNAL1, SLC30A10, MCM3AP, KCNJ16, GALT, CFAP298, SGSH, HPCA, CACNA1B, PC, RAB3GAP2, TBX6, EXOSC8, CCT5, REEP6, NDUFAF4, SLC7A9, GLB1, DCC, MYD88, HPS1, PDHX, ALX3, TBX21, KRT25, CTSA, RAB28, ACAD8, COQ6, CYP26C1, FKBP10, SERPINH1, ILDR1, LTBP3, COX16, MTO1, ANAPC1, GCNT2, TAC3, CLPB, CHAT, LRAT, NDUFA8, NAXE, NAGS, BBS2, SAMHD1, KCNE1, MALT1, PIGV, KIAA1549, SLC39A13, GLRB, LTBP1, HS2ST1, TECTA, COLEC10, SPTBN4, CFAP418, PIGH, VRK1, EPB41, DHCR24, AUH, VHL, GDF1, MRPS22, TRMT10A, GBA1, FDXR, ANK1, CA2, AIMP2, HOXB1, CKAP2L, DOCK3, SH3PXD2B, SLC25A15, UBE3B, SCN5A, CTPS1, ROM1, SP7, PEX13, SERPINA6, MSH2, SFTPB, CTSC, MFSD8, ADSS1, FBXL3, MGAT2, CEP152, MYORG, SCYL1, ADAMTS2, ZMPSTE24, MYO9A, IER3IP1, CLPP, SERPINF1, AGL, WBP2, SYT2, PCNT, FAT4, OAT, PUS1, BANF1, PDZD7, TUBGCP2, CYP2R1, CRLF1, PRKCD, RECQL4, KLK4, FOXE1, LTBP4, FLVCR1, TP53RK, VDR, HEXA, C14orf39, PIK3C2A, ASPA, CHSY1, ATG7, MPL, ALB, GALNS, PDE6H, DOCK2, DMP1, DPM2, MOCOS, TPI1, MED25, IMPG2, FAN1, CD40, SNAI2, DNAJC21, PPIP5K2, NT5C2, AFP, LGI4, PKP1, MMAA, ABAT, GPHN, SGO1, PMPCB, NDUFC2, IFT43, LMBRD1, IHH, VARS1, PHYH, HFM1, PATL2, CDSN, FOXN1, ERCC3, ZNF341, ERCC6, FKBP14, FECH, AMN, TRH, USP18, PAPSS2, ZP1, TEX14, EXTL3, PDP1, PCK2, FCHO1, ODAD4, GLS, CFD, NFASC, ACAN, AFG2A, SLC19A3, HPS4, NPC2, SLC25A26, DYNLT2B, B3GALT6, FGF5, SLC7A7, COL11A1, TRIM32, RNF216, RTTN, LIPE, ERCC8, ITGA8, PDXK, POU1F1, POP1, IL6ST, GIPC3, SPRTN, TRPM6, B4GAT1, MAG, HPS5, PMP22, PRF1, JAM3, AGPAT2, CHST6, ZMYND10, DNAJC6, C3, COL27A1, AK2, MAK, GNPTG, COX6B1, DPM3, CLEC7A, CTU2, ESR1, MCM4, PYGL, MLYCD, MYL11, DAG1, NUP188, PPP1R21, TBCE, EXT2, F13B, ALG11, GNRHR, PTF1A, MPDZ, ABHD5, CACNA2D2, SPR, LAMB3, PPCS, GZF1, MYOD1, OTOA, ADAM22, TMC6, CPT2, DHX38, STX3, TBC1D23, LAMB1, POC1B, PDSS2, AK1, AARS1, MOGS, PJVK, NADSYN1, PRKN, IL17RD, ANO6, GJB2, GLE1, PNP, WEE2, PAX1, LPIN1, ITGA7, SLC25A13, PXDN, MPI, VARS2, SIX6, PPA2, MEGF10, MPZL2, HNMT, UNG, ATP2A1, CSF1R, LMBR1, EXOSC2, EDAR, FCN3, COPB1, EIF2AK4, ASNS, AP4M1, ALG14, FH, TMPRSS3, IDH3A, PIEZO1, SLC25A1, GDF6, COQ9, CD27, DNAI2, AQP2, ERLIN2, ITGB2, SERPINF2, MMACHC, B3GALNT2, KRT83, GNPTAB, SNX14, TSEN2, HYCC1, WRN, PLA2G4A, POMGNT2, CFAP65, PIGB, GSR, ODAD3, AGTR1, GALC, SELENOI, ARHGEF18, DEAF1, SCUBE3, SFRP4, RASGRP1, GUCY2C, LINS1, ODAD2, CFAP300, ODAPH, BBS4, LAMA1, BFSP1, PLEKHG5, NHLRC1, LZTR1, CARS1, RHO, KCNQ1, EXOSC9, ITK, PAX3, CUL7, MGP, SEMA4A, B2M, PLVAP, FOXRED1, HOGA1, BSCL2, LRTOMT, SLC39A14, TRAPPC6B, COQ8B, DNAH5, KERA, TET2, DYNC2H1, HYLS1, SP110, ATP5MK, UROS, MESP2, RLBP1, WNK1, PEX7, KHDC3L, GRAP, SOST, SLITRK6, SLC2A9, FGG, SMOC1, PI4KA, ITGB4, TCTN3, TET3, CLN5, PLCB3, PIGP, SLC35D1, CASR, ITPA, PIGT, CDK5RAP2, MRAP, EGR2, DTNBP1, GJC2, ANTXR2, ALDOB, ATIC, CA5A, DPYS, ACTA1, DEGS1, PISD, LRIT3, PLEC, TENM3, CD4, DDX59, CFAP53, TULP1, TRNT1, CPOX, AP4B1, PERP, BLVRA, HSPD1, SGCB, TK2, CLCNKB, DZIP1, TJP2, INPP5E, TRMU, RYR1, RCBTB1, HPS6, ADAMTSL2, BOLA3, VAMP1, CENPF, SKIC2, TMEM126A, CD81, ARMC2, HSF2BP, GNMT, CARMIL2, MUTYH, FERRY3, WNT7A, ACP4, SLC34A3, RIC1, PLK4, CLMP, PKHD1, PTPRO, TLE6, SLC6A20, GOSR2, EPCAM, SETX, CERS3, FREM1, DOCK6, RPGRIP1L, FTCD, C1QB, OPA3, TIMM50, MSTO1, C2, GPT2, RSPO4, RPIA, ABCC2, FANCL, TUBB8, SLC1A4, COL4A4, EOGT, IL11RA, TANGO2, DNASE1L3, ACADM, CRB2, FKRP, WRAP53, NLRP7, DNAAF2, TBC1D2B, HHAT, EVC2, ALKBH8, TRIM37, WDR73, HERC2, PUS3, TSFM, FUT8, CANT1, FSIP2, ABCA4, TNFRSF10B, PSPH, MYO5B, AGA, IDH3B, TSPYL1, SLC4A11, WARS2, SGCA, ADAMTS17, GALK1, WNT10B, APTX, PNKP, HES7, NSUN2, ARL13B, TUFM, DYNC2I1, CNGA3, ETFB, SERPINA1, GDAP1, THRB, DHH, SAG, VWA1, NECAP1, FDFT1, TACO1, TGM5, TRHR, ALX1, PEX6, MECR, PTH, IFT52, CARD9, EIF4A3, LAMB2, TTC7A, GTPBP3, SLC26A4, SLC9A1, MCCC2, FANCA, ZP2, PIGW, PEX1, COX4I1, FYB1, GLIS3, CRYBB1, QDPR, KRT1, AKR1D1, SCN9A, DHCR7, IQSEC1, CNNM2, CEP112, MPC1, PTPRC, HAVCR2, RIMS2, MAGI2, OTULIN, NCF2, ARSG, VPS13D, RPL3L, DHODH, ROBO3, HSD11B2, TEX15, GPSM2, MSH3, M1AP, TMEM67, SPTBN2, CNNM4, PIEZO2, RARS2, SLC44A1, CDIN1, MYH2, CRYBB3, FLG2, ZNF408, SCO2, LMNA, ST3GAL3, AGBL5, GLUL, TSEN54, REC114, BRF1, CD8A, GRID2, GRHPR, ADGRV1, SMPD1, SHMT2, PIGY, OSGEP, TOGARAM1, LIPH, MASP1, MRE11, IL36RN, PDE2A, B4GALT7, FAM20A, PDE6C, CNTNAP2, FEZF1, ATP8B1, TAPBP, MYLK, GOT2, ADAMTS18, GORAB, POR, POLR1D, NDUFA9, TRAPPC9, SCARB2, VAC14, VMA12, ADGRG1, CYB5A, LFNG, PSMC3IP, RNASEH1, CWF19L1, CBS, RSPRY1, ARSB, ALPK3, UGP2, G6PC3, SLC16A1, ATM, PNPLA1, NEFL, CEP104, SLC25A4, CFL2, NDUFAF6, HSD17B3, TTPA, TRDN, PPP2R3C, PRX, CDT1, PAM16, MYH7, LRIG2, IFNGR1, ZFYVE26, INPPL1, GALNT3, LARGE1, PNPO, HR, BBS12, COL18A1, UQCRQ, CHRM3, AKR1C2, DHDDS, SLC37A4, DNAAF11, CA12, TTC29, HSD17B4, EPRS1, KIZ, PGM3, KLHL41, GHR, SLC26A2, GAD1, NCF1, GFM1, SERPINB8, MCCC1, ZNF469, SLX4, PLOD2, TBX15, SLC25A38, ZNF142, CYP27A1, RETREG1, CCN6, MCEE, SLC22A5, NR2E3, SFXN4, CPLANE1, DNAH11, NGLY1, TTN, CRBN, TGM1, CPT1A, MICU1, TGDS, ATF6, TRMT5, GINS1, FANCC, SMOC2, NARS2, COA6, MAN1B1, SLC34A2, BCS1L, TMIE, COLEC11, ABCA1, NUP62, F13A1, TSEN15, CIB1, CFH, FANCF, MYMK, HADHB, SUOX, SLC46A1, GLRA1, SDHD, GH1, C2CD3, CHKB, PYGM, ATP6V1A, SDR9C7, DNAH8, CFAP43, MRPL3, AMT, ESPN, NCKAP1L, TCTN1, PEX26, CDC45, POPDC1, NUP85, TKFC, C8B, DSG4, CYP11B2, ALG8, POLR3GL, ADD3, CEACAM16, IRX5, TRIP13, VPS13A, MNS1, UVSSA, CATSPER1, COL6A2, ECEL1, STIL, DNMBP, NPHP4, MMAB, RMND1, NPHP1, OPA1, CD79A, KARS1, ACACA, ADAR, WDR19, ADAT3, GALE, PLOD1, SLC12A3, MTHFD1, HACE1, PPIL1, HERC1, TMEM70, FAR1, IFNGR2, NADK2, KIAA0586, SCNN1G, PRSS12, VWF, SLC2A1, PEX5, MEOX1, RNF168, GLI1, PLCD1, USB1, ERAL1, SARS2, TMEM231, B4GALT1, TBXAS1, TELO2, SPEG, IL2RB, IREB2, AP5Z1, SPAG1, CLDN10, SPARC, CLN3, PEX19, FASTKD2, DIAPH1, GRM7, TECPR2, MFRP, PLCE1, PRG4, OGDH, MYL1, QARS1, RELT, GSC, PCDH12, GNE, DNAJC19, PRRX1, PRICKLE1, FBP1, VPS11, JAM2, PCDH15, FOXI1, WDR62, SLC25A19, SPINT2, USH2A, CYP2U1, FGD4, PKLR, ADAM9, NBN, KPTN, ACO2, KCNJ1, IFT27, TMEM132E, PIGG, SLC10A7, QRICH2, OBSL1, LHB, TG, CD3G, NBEAL2, HGF, AMHR2, IARS1, SOX18, RARB, LIM2, ALDH18A1, JAGN1, MAPT, MMP13, BBS5, MIPEP, WDR72, HEPACAM, PLG, REN, ERCC2, C1QA, DSTYK, TOE1, CYBA, PET100, SUFU, SPART, PSAT1, CTSF, CFI, HYDIN, ARL3, EIF3F, LIPT1, CRB1, MED23, PGAP1, CLDN14, MBOAT7, STRADA, CCDC8, GATM, SLC24A1, SULT2B1, CNGB1, ABCD4, MEI1, MLH1, LRBA, HARS2, DNAJC12, NOP10, ABCA3, FA2H, NT5E, DPYD, GPAA1, LHX3, PYROXD1, MYPN, C12orf57, PIGN, YARS2, EGF, PCYT1A, PEX16, AIRE, MYL3, LAMTOR2, MRPS2, SCYL2, UFM1, NLRP1, PRDM12, KNL1, FCSK, SLC10A1, AGT, CAPN3, NALCN, YARS1, KLHL7, QRSL1, DSC2, SNX10, MTHFS, HEXB, GRXCR1, SLC6A6, DNAH9, TREH, MED27, CAST, DNAI1, MFN2, PIBF1, ALG1, STAT5B, PMS2, ACAD9, NNT, CCDC39, NPHS1, C1QC, LEPR, P2RY12, NCOR2, DGKE, SLC26A3, ARL2BP, WWOX, KCNA4, TRMT10C, ETFA, TOP6BL, GMPPA, NT5C3A, NPR2, CYP1B1, GLYCTK, RSPH1, RAB23, TMEM237, TASP1, GRIN1, NXN, SORD, COLQ, SDHAF1, G6PC1, TRAPPC12, CCBE1, PIP5K1C, P4HTM, GUCY1A1, CDH11, TFR2, RTN4IP1, PSMB10, HTRA1, ADK, SLC33A1, EFL1, XYLT1, USH1G, HMX1, NUP88, TF, NEUROG3, STX11, POLE, DPAGT1, MSRB3, LRPPRC, CRTAP, PRODH, FRAS1, GALM, FOXE3, PIGK, SLC5A1, SGPL1, LCT, NUP133, TRPV6, NDUFV1, COG1, STAR, COL17A1, CDAN1, MPO, SLC18A3, NDUFB3, GPD1, ANK3, COX4I2, GMPPB, PMM2, MME, LCAT, TTC12, NCAPD3, ABCG5, MYO3A, DYSF, ZC3H14, OTOF, ACADSB, FANCM, GNB3, ITGB6, PMPCA, DSG3, MAB21L2, CORO1A, RNASEH2B, ATR, PLCB1, TMC8, ISG15, GUSB, DOK7, IGF1, CHRNA1, GLDC, KISS1R, LSS, CTDP1, INTS1, VIPAS39, NDUFS1, KLHL40, PLEKHG2, KCNJ11, NEK10, UQCRFS1, POMP, GFPT1, SI, TSHB, VPS35L, ARG1, NPHS2, EDARADD, CEP290, SLC9A3, APOC2, PITX3, EIF2B4, HLCS, TIA1, RAB18, TNFSF11, FKTN, COG7, COL7A1, CLRN1, EPG5, RIN2, ADAMTS10, MARS2, DPH1, MASP2, ICOS, CTSD, CLN6, KREMEN1, XPA, EXOSC3, GRM6, ERCC6L2, RMP64, ERCC1, SMG8, BAAT, BMP1, MESD, CEP55, MRPS16, TPP1, CCNO, AURKC, PHKB, ATP6V1E1, F10, CHRND, IBA57, HK1, METTL5, RAB3GAP1, DHFR, TTLL5, DST, PINK1, CHST3, CD79B, MTRR, PROS1, KRT8, ELP2, SLC6A19, S1PR2, VPS33B, MPV17, FRRS1L, SLC4A4, CAVIN1, TNFRSF13C, SH3TC2, CARS2, ASPM, UROD, ACE, CNTNAP1, UMPS, HESX1, PPARG, SEC24D, ERCC4, LYRM7, KLHL3, STAC3, NAGLU, NAXD, SERAC1, DDHD1, CEP250, PROC, PDSS1, JAK3, CDC14A, SURF1, CIITA, FTO, TUBGCP6, IGHMBP2, COX6A1, DNAAF5, NSMCE3, OCLN, SBF2, PHKG2, TCTN2, ETFDH, APOB, LAMC3, AASS, PGM1, ALDOA, IYD, TTC5, SOBP, SDHA, HSPA9, MAB21L1, NUP107, GFI1B, ODAD1, NPC1, MAN2B1, COL13A1, TMEM94, FERMT3, SLC25A22, WDR35, SLC12A1, RNASEH2A, GNB5, MSH6, TMX2, TRAPPC4, TUBGCP4, ALDH6A1, MYL2, SQOR, MTX2, KCTD7, TMEM165, EIF2B3, DCAF17, ANO5, FANCD2, ZNF335, LMOD3, CDH23, TPRKB, TBX4, UNC80, SLC2A10, CYP24A1, TXNL4A, SLC35C1, HAX1, CLCN2, GYG1, TRIP11, IFT80, NDUFA6, NTHL1, WDR45B, RAG1, SEPSECS, GBE1, CABP4, LDHA, CYP4V2, FBXO7, DBH, CIB2, RTEL1, PDE6D, HIBCH, SCN4A, ADA2, ZBTB16, ANKS6, ALOXE3, PIGL, KLC2, RIPK4, PEX14, BBS10, AGTPBP1, LONP1, FXN, NUP93, ALG3, MUSK, KDELR2, ECHS1, TGFB1, SUMF1, DHPS, NEMF, MYO6, KCNMA1, CHRNG, PSMB8, DUOX2, BBS1, MGME1, DDHD2, IL6R, PREPL, ARHGDIA, MAP3K20, MAPKBP1, SLC5A5, PCCB, RAX, PPIB, TPP2, PMFBP1, HFE, SLC7A14, HOXC13, POLG, C4A, MYH11, DPY19L2, NTNG2, DRC1, FBXL4, CEBPE, LHCGR, LPL, CYBC1, DYM, AARS2, OTUD6B, RP1, ESRRB, LARP7, SLC13A3, PROM1, AVIL, UBE2T, POMGNT1, ELMO2, WFS1, SPINK5, TNIK, KIAA0753, NDUFV2, AFG3L2, IL2RA, GJB3, ERLIN1, ISCA2, WDR4, PNPT1, TBC1D20, DCLRE1C, NCF4, FANCI, SNAP29, SLC24A5, LHFPL5, NDUFS7, DNAJC30, COA8, ATP7B, LAMA3, AMACR, EMC1, PCYT2, INS, EFEMP2, STT3A, PKD1L1, HIKESHI, PIK3R5, DDB2, VPS53, UGDH, SOD1, CYP21A2, ITGA2B, MYO15A, CLDN16, TREM2, DGUOK, UBR1, PLOD3, CFAP251, ZNF423, TSHR, B9D1, MFF, CD70, SLC52A2, CAPN1, GPI, HAAO, GPC6, UNC13D, TPRN, PLCB4, PTPN23, GRIK2, LINGO1, PPT1, SGCG, WIPF1, MYBPC1, DYNC2I2, SEC23B, TRIP4, MTHFR, IL10RA, WDPCP, ESCO2, ACADVL, IRF9, IRAK4, ITPR1, RBM8A, KIAA0825, EDNRB, GP1BA, ATP5F1D, VPS33A, ATOH7, ENAM, PIGC, ALDH1A3, LACC1, DMXL2, LMF1, GPX4, SPG11, SMARCD2, RAB27A, LTBP2, LRRC32, COX20, ABCB11, STRA6, FARSB, KATNIP, DNAAF1, IFT122, UQCC2, CLCN7, COA7, SVIL, SPINK1, HJV, DUOXA2, EIF2AK3, NDUFS6, ABCC6, LMAN1, STRC, MCPH1, SLC25A20, GNPAT, LIPA, CTSK, AIPL1, SAMD9, TAT, TPO, CPAMD8, CACNA1D, NDUFS2, IL10RB, PLD1, MEGF8, TUSC3, NMNAT1, SERPINC1, ALMS1, CACNA2D4, FREM2, MADD, CYP7B1, LPAR6, NDUFA10, BSND, MC2R, AIMP1, KIF14, TMPRSS15, ADARB1, POLR3B, FLVCR2, CFAP91, EIF2B2, SBDS, SGCD, GIMAP5, HPDL, TNNT1, RBCK1, CHMP1A, CYP27B1, ANO10, VLDLR, SCNN1A, DNAJB2, NFS1, TSPEAR, POLR3K, SPTA1, SLC35A1, CTNNA2, OSTM1, TYMP, TWNK, TAF2, TALDO1, TMCO1, GRIP1, TMPRSS6, PARS2, TYROBP, RALGAPA1, ADA, CEP120, NDUFA2, EVC, NAGA, SLC45A1, HOXA2, CFTR, TMEM126B, PIGF, MYBPC3, ECM1, CYP17A1, P3H1, SPG7, MARVELD2, ALS2, MKKS, DYNC1I2, AMPD1, LEMD2, PEPD, BUB1B, EYS, PIGU, ARFGEF2, KY, IFT54, TAP1, CEP78, PNPLA2, PTPN14, PDE6B, KRT18, ZBTB11, SOHLH1, IL17RA, DMGDH, PRDX1, LCA5, LIFR, SLC6A17, ADAMTS3, MLPH, ADAMTS13, DZIP1L, SPEF2, MMP20, OCA2, CYP11B1, TOP3A, PRLR, SLC24A4, IDUA, ZAP70, CLN8, PARN, CABP2, SLC19A2, EIF2B1, CSTB, TARS1, SIL1, NR1H4, MERTK, PEX10, NEK9, MED17, SUGCT, RUBCN, WNT1, TNFRSF13B, TMTC3, SLC6A3, SPG21, RELN, SLC6A9, POMT2, ANKLE2, FAM20C, ITGA3, CYP4F22, DCDC2, EDN3, MVK, RUSC2, ZBTB24, ALG12, GSS, CSPP1, GPNMB, SLC12A2, TAF6, HINT1, SLC6A5, IL1RN, MYO5A, SLC45A2, XPNPEP3, ALAD, DARS2, DDR2, TRIT1, ETHE1, NPPA, PRUNE1, ASS1, ELOVL4, PAH, TTC19, HELLS, UNC45A, CRIPT, GRHL2, ACADS, DNAH2, LDLR, USH1C, ABCB4, MTFMT, HSPG2, GCK, GYS1, SLC13A5, STAT2, YY1AP1, GJA1, ATP6V1B1, NRXN1, CEP164, IGFALS, TTC21A, GEMIN4, BLTP1, BRCA1, SMARCAL1, SBF1, TCN2, NANS, SMPD4, TECR, SMO, COG5, TDRD7, HGSNAT, ALG9, COL6A3, GFER, IL21R, SLC29A3, SLC3A1, TRAPPC2L, PIGQ, IKBKB, LEP, AGRN, RSRC1, FBLN5, IGFBP7, KANK2, CREB3L1, CSF3R, TMEM216, ATP6V0A4, TBC1D7, RINT1, ABCG8, IMPA1, BIN1, UPB1, NDUFB8, UQCRB, MPLKIP, POMC, COL1A2, XRCC4, NECTIN1, GRM1, LAMA2, CPA6, CD19, CCDC88C, MMADHC, ROGDI, SLC25A12, GHRHR, AMBN, LIAS, ADSL, CLCF1, PDHB, NECTIN4, FZD6, MYH3, YIPF5, LIPN, AHI1, INSR, PAX7, SQSTM1, TAPT1, CTC1, BLOC1S3, CBLIF, SYNE4, FIBP, D2HGDH, P3H2, LAMC2, CSTA, ACOX1, KLKB1, KRT14, SLC39A8, PADI6, IQCB1, CAPN15, COL11A2, HSD3B7, CEP19, LYST, ACTL6B, PNPLA6, LIG4, TIMMDC1, FMO3, GP9, ATAD3A, MYO7A, COLGALT1, F5, KIF1A, MSMO1, ASPH, GATC, TCIRG1, NDUFS4, MICOS13, ALOX12B, ALG6, DSC3, PRDM5, ALPL, F2, UCHL1, ATAD1, CWC27, ALX4, IQCE, SMG9, DIS3L2, ADAMTSL4, APOE, PDE10A, AHCY, ALDH5A1, SECISBP2, DES, L2HGDH, MAT1A, RFX5, ORAI1, NDUFS3, RP1L1, WNT10A, BCHE, FUCA1, PDX1, AAAS, CPAP, VPS13B, HPGD, DNAAF3, GNS, MOCS1, HSD3B2, MOCS2, SDHB, ABCA12, CASP14, THOC6, IVD, DAAM2, LRMDA, LAT, SLC22A12, OTOGL, NGF, PGAP2, DARS1, OTOG, C5, ALDH3A2, LRP5, NR0B2, TTC21B, ACBD5, GUCY2D, KATNB1, TBC1D24, BTD, NRROS, CPLX1, GDAP2, CEP57, F12, ANTXR1, CRADD, APRT, ADGRG6, DRC2, SELENBP1, CP, NTRK1, POLR1C, PFKM, ARL6, ADCY6, B4GALNT1, BRCA2, IGLL1, RFXAP, FANCE, STAG3, GYS2, EPM2A, PARK7, CAD, ABCA2, RAG2, HTRA2, CSF2RB, PIGM, PSAP, SLC25A3, STAMBP, MEFV, UBR7, CRYAA, LARS2, UFC1, CHRNE, MTMR2, NCAPG2, ARMC9, SC5D, CPS1, MTTP, STUB1, BBS9, CILK1, PEX11B, TRIM2, CDK10, LDHD, NKX6-2, MANBA, BRAT1, DHTKD1, GM2A, CDH3, IPO8, ISCA1, LIPC, SCN1B, SRD5A2, PIK3CD, CSGALNACT1, PCBD1, NDUFS8, LOXHD1, PLAA, WNT2B, ITGA6, NOS1AP, CDHR1, COL25A1, TNFRSF11A, PHGDH, NDUFAF1, SLC12A6, KCNJ10, EDN1, FLNB, CR2, PGAP3, SLC5A7, NIPAL4, ITCH, AMPD2, OPLAH, CUBN, BPNT2, CHST14, BCKDHB, RIPK1, CHRNA3, LDLRAP1, ATP6V0A2, RFXANK, TBCK, DSG1, RPGRIP1, BMPR1B, BLM, LRP2, PIGO, NDRG1, IL7R, TPM3, CEP83, DCPS, DNAH1, EMC10, FITM2, GNAT1, INPP5K, TYRP1, NARS1, CYB561, FSHR, TKT, EARS2, THG1L, GPR179, RBBP8, FSHB, MMP21, PERCC1, ORC4, SLC36A2, RAPSN, SCARF2, CDCA7, GHSR, DDRGK1, ERBB3, DCT, EMG1, DBT, CLCC1, ORC6, FGF3, IFT172, FDX2, PRSS56, SLC27A4, CPN1, CEP41, TRAK1, ABCC8, FOXL2, SLC1A1, CRYAB
Column: 41525_2023_383_MOESM2_ESM.xlsx-Supp_Table1_Candidate_genes-HGNC_Approved_Gene_Symbol
Caption: Supplementary Tables 1-11

Paper: PMC10661700 (part 2 of 6)
